Paper: PMC3158074
Source: Rummagene, which extracts columns of genes from supplementary tables. Genes are given as human symbols even where the study used another organism, and not in the table's order.

Column: pone.0022895.s009.xls-Feuil1-Unnamed_0
Caption: cancerous breast tissues, 1017 and 1925 sequences were identified as potential AP2α targets (See **Tables S4**)  Potential AP2α target sequences identified by PBM using the nuclear protein extract from normal breast tissues. Sequences bound by AP2α protein in nuclear cell extract from healthy breast tissues on hu6k microarray (P<0.05).(XLS)  Click here for additional data file
Genes (922): ABCB6 ABCF2 ABCG2 ACKR5 ADAM19 ADAM20 ADK ADRA1D AFF2 AGPAT4 AIFM1 AIRE AKAP6 AKAP8 AKR1C3 ALCAM ALKBH1 AMELY AMPD3 ANPEP ANXA6 AOC3 AP1G2 AP4B1 APOBEC2 ARHGAP29 ARHGDIB ARHGEF1 ARHGEF4 ARHGEF7 ARID4A ARPC3 ARPC4 ARPP21 ART3 ARTN ASAH1 ASB1 ASCL2 ASGR1 ATG12 ATG5 ATG7 ATP2B3 ATP6V0A1 ATP6V0E1 ATP6V1B1 AVPI1 AVPR1A B4GALT2 BAG3 BAG5 BAIAP3 BAZ1B BCAS2 BCKDHA BFSP1 BICD1 BLCAP BLM BLMH BLVRA BMP4 BRF1 BRPF1 BSG BST2 BTN3A2 C11orf58 C1QA C2 C3AR1 C4B C4BPB C8A CA1 CA11 CA4 CA7 CABP1 CACNA1C CACNA1E CACNB1 CACNB2 CALM1 CALM2 CALR CALU CAMK1 CAMK4 CAPG CAPN1 CAPZA2 CASC3 CCK CCL25 CCL26 CCL27 CCN6 CCNB2 CCND2 CCNE2 CCS CCT8 CD2 CD22 CD300C CD59 CD6 CD84 CD99 CDC23 CDC42BPB CDH5 CDY2A CDYL CEACAM1 CEACAM7 CEACAM8 CELF1 CENPI CES2 CFD CFDP1 CGA CGREF1 CHD1 CHI3L1 CHRAC1 CHST2 CIAO1 CILP CIRBP CLCA2 CLCN3 CLDN1 CLDN10 CLDN12 CLDN5 CLDN6 CLEC4M CLIC1 CLU CNN1 CNOT2 CNOT8 CNR1 COCH COL3A1 CPA1 CPZ CRABP1 CRH CRIPT CRYAA CRYBA2 CRYBB1 CSN3 CSRP1 CSTF3 CTCF CTF1 CTNNA2 CTSC CTSF CUL4B CXCL8 CYP2F1 CYP3A5 CYP46A1 CYP4F3 DDI2 DDR1 DDX1 DDX11 DDX18 DDX5 DFFA DGAT1 DGKE DGKQ DGUOK DHFR DHRS4 DLC1 DLG4 DMAP1 DMD DMTN DNAJA2 DNAJC3 DNASE1L2 DNTT DPM2 DRD3 DRD5 DRG2 DSP DVL2 DYNC1I1 DYNLT3 DYRK1B E2F3 ECH1 ECHS1 EDDM3A EDF1 EDN3 EDNRA EDNRB EEF1B2 EEF1D EEF1E1 EFNA2 EFNA5 EFNB3 EGF EIF2S2 EIF3D EIF3H EIF6 ELF3 ELOA ENO2 ENPEP EPB41 EXTL1 F11 FAM193A FASTK FBN1 FBXO7 FCGBP FGF5 FGF9 FGR FHL2 FIBP FLOT1 FLT1 FNTB FOLR3 FOXD1 FOXI1 FPGS FUT1 FXYD3 FXYD7 GABRR2 GAD2 GAK GALC GALNT4 GALR2 GALT GATA4 GBF1 GCLC GCNT2 GDF15 GDF9 GFRA1 GFRA4 GGH GJA3 GLA GLE1 GLO1 GLP1R GLRA2 GMFG GML GNAL GNAZ GNB3 GNL1 GOLGA1 GOLGA5 GP1BA GP5 GPALPP1 GPHN GPR17 GPR21 GPRC5A GPT GPX2 GRAP2 GRHPR GRIN2B GRK4 GRM1 GRM6 GSK3A GSTO1 GTF3C1 GUCA1B GUCA2B GUCY1A1 GUCY1B1 GUCY2C GUCY2F GUK1 H2AC11 H2AC18 H3C10 H3C12 H3C2 H4C1 H4C4 H4C6 H6PD HAT1 HBQ1 HCK HCN4 HCRT HCRTR1 HDAC8 HERC3 HEXB HLA-B HLA-DMA HMBS HMGB1 HMMR HNMT HNRNPF HNRNPH2 HNRNPK HOMER1 HOXB5 HOXB7 HP HPN HPR HRH3 HS3ST2 HS3ST3A1 HSD3B1 HSF2 HSPA1B HSPA2 HSPB7 HSPD1 HSPE1 HSPH1 HTN3 HTR1B HTR1E HTR3A HYAL2 ID3 IDS IFI27 IFNA1 IFNA14 IFNA21 IFNGR1 IFRD1 IGF2R IGFBP6 IL10RB IL11RA IL12RB2 IL13RA2 IL15 IL33R IL36R IL4R IL6 ING1 INPP1 INPP5A IRF8 ITGB8 ITK JPH3 JRKL KALRN KCNB1 KCND2 KCNE3 KCNG1 KCNK3 KCNMB1 KCNS1 KDM5A KHDRBS3 KIF3A KIR3DL1 KIT KLRC1 KLRG1 KRT15 KRT2 KRT38 KRT75 LAMA4 LAMB3 LAMC1 LANCL1 LCN2 LEFTY1 LEMD3 LGALS9 LGMN LIFR LILRA1 LILRA2 LIM2 LIMD1 LIN7C LIPG LLGL1 LMAN1 LOXL1 LOXL2 LPL LPXN LRCH4 LRP2 LRPAP1 LSP1 LTA4H LTB LTB4R LTC4S LTF LTK LY6D LY86 LYPLA1 MAD2L2 MAG MAGEA10 MAGEA12 MAGEA2 MAGEA4 MAGEA8 MAGOH MAOA MAP1B MAP3K14 MAP3K3 MAP7 MAPK7 MAPK8IP1 MAPKAPK5 MAPT MARK2 MARK3 MASP2 MB MBD2 MBD4 MC3R MCAM MCC MDFI MDM2 MED17 MED23 MEF2C MEIS1 MEP1B MEST MFNG MGAT4A MGP MGST1 MICU1 MLANA MLF2 MMP10 MMP2 MMP27 MMP28 MMP3 MORF4L1 MOS MPDZ MPG MPP1 MPP3 MRC1 MRPS31 MSH2 MSH3 MSLN MSRA MST1R MSX1 MT3 MTAP MTF1 MTHFD1 MTM1 MTMR4 MYBPC2 MYC MYCN MYF6 MYG1 MYOT NAE1 NAGLU NAP1L3 NCBP3 NCK2 NCR2 NDUFA2 NDUFA6 NDUFB8 NDUFC1 NDUFS5 NEFL NEU1 NEURL1 NFAT5 NFKBIL1 NFS1 NID1 NKTR NKX2-1 NKX2-5 NMB NMI NMT2 NNT NOAZFP NOTCH2 NPAT NPRL3 NR0B2 NR4A1 NR6A1 NRXN3 NSF NUBP1 NUMA1 NUP155 NXF2 NYX OAS1 OAS3 OAZ3 OCM OMP OPN1LW OPRM1 OPRPN OSMR OXCT1 P2RX6 P2RX7 P3H1 P3H4 PAPSS1 PAPSS2 PARVA PAX8 PCMT1 PCSK1 PCYT1A PCYT1B PDC PDE1C PDE4D PDE6B PDE6C PDE6D PDGFD PDHA2 PDPN PDXK PENK PEX1 PEX11A PEX11B PEX16 PF4 PFKFB3 PFN2 PGAP6 PGD PGR PGRMC1 PHEX PHF1 PHF2 PHLDA3 PHYH PI4KB PIGC PIGF PIK3CB PIN1 PKD2L1 PKMYT1 PKP2 PLA2G4B PLA2G4C PLAA PLCB4 PLOD3 PLPP2 PLS1 PMEL PMEPA1 PMF1 PMPCB PMS1 PNLIPRP2 PNMA1 PNOC POLH POLR2I POLR3G POU4F3 POU5F1 PPARGC1A PPIF PPM1G PPP1CB PPP1R10 PPP1R12A PPP1R3C PPP1R7 PPP2R3B PPP2R5C PPP5C PRB1 PRB4 PRCC PRCP PRDM1 PRDX4 PRH2 PRKCH PRKCZ PRKDC PRKRA PROM1 PROX1 PROZ PRPF4 PRPS2 PRPSAP1 PRRG4 PRSS16 PRTN3 PSEN2 PSG4 PSG6 PSMB4 PSMB5 PSMB7 PSMD1 PSMD14 PSME1 PSMF1 PSMG1 PSTPIP2 PTGER3 PTGES PTH PTP4A1 PTPN11 PTPN3 PTPRH PTPRS PTS PVR PYCR1 PYY QPCT RAB18 RAB27A RAB29 RAB33A RAB40B RAB4A RABEPK RAD51 RAD51AP1 RAD51B RAD51C RAD51D RAD9A RALY RANBP3 RANBP9 RAP2B RARB RASA3 RASGRP2 RBMS2 RBMY1A1 RBP3 RCN1 RCN2 REG1B REPS2 RGL2 RGS11 RIOK3 RIPK2 RNF24 RPLP1 RPRM RPS5 RPSA RRAGB RRAS RRP9 RTL8C RTN3 RUNDC3A RUVBL2 S100A3 S100A9 SART1 SCAMP1 SCML2 SCO2 SDHA SDHD SDS SEC22C SEC23B SEC24D SELENBP1 SELENOP SEMA3B SERF2 SERPINA3 SERPINA4 SERPINB3 SERPINB7 SERPINB8 SERPINB9 SERPIND1 SERPINE1 SERPINF2 SERPINI1 SERTAD3 SF3A3 SF3B4 SFN SFPQ SFRP4 SFSWAP SGCE SH2D2A SH3BGRL SH3BP1 SHC1 SHC3 SIGLEC5 SIGLEC6 SIPA1 SIRT1 SIX2 SIX6 SLAMF1 SLBP SLC12A1 SLC12A6 SLC13A2 SLC15A2 SLC17A3 SLC1A3 SLC1A7 SLC22A13 SLC22A14 SLC22A3 SLC22A8 SLC25A12 SLC27A4 SLC2A6 SLC7A7 SLCO1B1 SLIT3 SMAD2 SMAD3 SMAD9 SMARCA5 SMARCB1 SMARCD2 SMC1A SMC4 SMPD2 SNAPC1 SNAPC3 SNRPB2 SNRPC SNRPG SNX3 SORBS3 SOX15 SP100 SP140 SPAG6 SPATA2 SPP1 SPTLC2 SQLE SQSTM1 SRCAP SRPRA SRSF1 SRSF2 SRSF3 SSB SSR3 ST3GAL2 ST3GAL6 STAC STAT4 STAT5A STBD1 STC1 STK11 STOML1 STX10 STX16 STX3 STX7 STX8 SUCLG1 SUPT16H SUV39H1 SYK TACC3 TACR1 TACSTD2 TAF10 TAF1A TAGLN TARBP1 TAS2R5 TBPL1 TBX1 TBX19 TBX4 TECR TECTA TG TGFB1 TGFBR3 TGM2 TGM5 TGOLN2 THEMIS2 THOP1 THPO THRB THY1 TIAM1 TIMM44 TJP2 TMBIM6 TMED10 TMOD1 TMPRSS11D TMSB4Y TNF TNFAIP2 TNFAIP6 TNFRSF14 TNFRSF18 TNFRSF21 TNFRSF9 TNFSF10 TNFSF13B TNFSF9 TNK1 TNS1 TOMM34 TOP3B TOX4 TPD52 TPM1 TPM2 TPO TPST1 TRDN TRIM21 TRIP12 TRIP13 TSPAN32 TUBA1B TUBA8 UBA2 UBE2D2 UBE2G2 UBE2H UBQLN1 UCN UNC119 USP1 USP18 USP6 VAMP1 VAMP4 VAMP7 VAMP8 VCY WARS2 XYLB ZER1 ZFPL1 ZFYVE9 ZKSCAN7 ZNF211 ZNF219 ZNF264 ZNF267 ZNF274 ZNF74 ZPR1
